Source: Rummagene, which extracts columns of genes from supplementary tables. Genes are given as human symbols even where the study used another organism, and not in the table's order.

Genes (13): CTNNB1 FOXL2 AKT1 BRAF EGFR CALR GNA11 ALK FGFR3 ERBB2 FGFR2 ERBB3 FGFR1
Column: 40478_2025_1994_MOESM1_ESM.docx-0-Unnamed_0

Genes (12): GNAS H3-3A NPM1 MPL JAK2 KRAS HRAS IDH2 MYD88 IDH1 MET HFE
Column: 40478_2025_1994_MOESM1_ESM.docx-0-GNAQ

Genes (12): STK11 RET POLE RAF1 PDGFRA TERT NRAS NTRK3 PIK3CA NTRK1 TP53 SRSF2
Column: 40478_2025_1994_MOESM1_ESM.docx-0-NPM1

Genes (44): FGFR4 CTNNB1 APC AKT2 EZH2 DDX3X FGFR2 ARID2 BRPF1 FGFR1 FBXW7 EGFR FLT3 ATR CHEK2 ATM CDK6 CCND2 CDKN2B BRCA1 ACVR1 CREBBP CIC BRPF3 ALK FGFR3 BRCA2 ARID1B DICER1 CDKN2C BRAF ARID1A ATRX CDK4 CSF1R CDKN2A ABL1 CCND1 DAXX D2HGDH AKT1 BCOR CDH1 AKT3
Column: 40478_2025_1994_MOESM1_ESM.docx-1-Unnamed_0

Genes (45): H3-3A KDR MYCN H3C2 JAK2 FUBP1 KLK1 MDM2 NBN KIT HRAS HNF1A JAK3 LDB1 IDH2 H3C3 MGMT MYC MDM4 MPL MSH6 MYB GNAS MLH1 MRE11 MSH2 MYL1 GSE1 NF1 GABRA6 GNAQ KLF4 H2AX KDM6A MET HDAC2 NF2 NOTCH1 IDO2 KRAS LZTR1 GNA11 MYBL1 NDRG2 IDH1
Column: 40478_2025_1994_MOESM1_ESM.docx-1-FOXO3

Genes (35): PPM1D SUFU RAF1 TRAF7 SETD2 TP53 SMARCA4 PRKAR1A PIK3CA PIK3R1 PCDH8 SMARCA2 SMARCD1 RET PTEN SMAD4 SMO TSC2 STAG2 PDGFRA SMARCE1 TCF4 TBR1 PIK3C2G TSC1 PTCH1 RB1 PTPN11 SMARCD2 NTRK2 PTCH2 VHL TERT SMARCB1 NRAS
Column: 40478_2025_1994_MOESM1_ESM.docx-1-NOTCH2

Paper: PMC12001695
